Paper: PMC12550650
Source: Rummagene, which extracts columns of genes from supplementary tables. Genes are given as human symbols even where the study used another organism, and not in the table's order.

Column: PAI-36-e70231.nxml-TABLE_2-Unnamed_0
Genes (11): BTN3A2, CCL19, CD8A, CNTNAP2, CXADR, IFNLR1, IL17C, LIFR, PTH1R, TNF, TREM1

Column: PAI-36-e70231.nxml-TABLE_3-Unnamed_0
Genes (12): CCL19, CD8A, CLEC4C, DPP10, FGF19, FGF21, GLB1, IL10RB, IL15RA, ITGB6, ITM2A, STC1
